Paper: PMC13562571
Gene lists read by software from the paper's tables and supplementary files (Rummagene). Names were converted to human gene symbols, whatever the organism studied; row order is not kept.

Column: v1.xml-Table_1-Gene; v1.xml-Table_3-Gene; 41467_2026_76438_MOESM3_ESM.xlsx-SD2-Unnamed_3
Genes (38): ACTN2, ARSG, ATF1, BAG3, BPTF, BSN, CAMK2G, CAND2, CCDC136, CD36, CDKN1A, CELSR2, CLCNKA, CSK, DNAJC18, E2F6, FTO, HEATR5B, LPA, MAP3K7, MAP3K7CL, MAPK8, MLF1, MLIP, NFIA, NOS1AP, OR5M11, PGAP3, PGR, PHACTR1, PHIP, PRKCA, SMARCB1, SMG6, SPI1, TLN1, TRIM48, TTN

Column: v1.xml-Table_2-Gene; 41467_2026_76438_MOESM3_ESM.xlsx-SD8-Unnamed_3
Genes (31): ARSG, BAG3, BPTF, CAMK2G, CCDC136, CCDC141, CCDC92, CD36, CDKN1A, CSK, E2F6, FTO, HSPB7, LPA, MAP3K7, MAP3K7CL, MLIP, NFAT5, NFIA, PGAP3, PHACTR1, PRKCA, PSRC1, SPI1, SPNS3, SRARP, STRN, TLN1, TMT1A, TRIM48, TTN

Column: 41467_2026_76438_MOESM3_ESM.xlsx-SD3-Unnamed_3; 41467_2026_76438_MOESM3_ESM.xlsx-SD21C-Unnamed_2; 41467_2026_76438_MOESM3_ESM.xlsx-SD22C-Unnamed_3
Genes (110): ABHD17C, ACTN2, ADORA2B, AGBL2, AKAP6, AMPD3, ANAPC4, AOPEP, ASXL3, ATXN2, AVL9, BACE2, BAG3, BDNF, BPTF, BRINP3, CACNA1D, CAMK2D, CAND2, CAST, CASZ1, CAV1, CCDC136, CDK6, CDKN1A, CHD4, CLCNKA, CMIP, COL4A2, CPEB4, CRIM1, CRTC1, CWC27, DERL3, DLG5, DNAJC1, DNAJC18, E2F6, EVI5, FAF1, FOLH1, FTO, FXR2, GALNT16, GTF2I, HDGFL1, HIP1R, HLF, HMG20A, HOXA13, HSD17B12, IGF2BP1, IL6, ILRUN, IREB2, KCNH2, KLHL3, LDLR, LIPA, LPA, LPL, LRFN2, LSP1, MAGI3, MAML3, MAP3K7CL, MAPK7, MECOM, MIA3, MLIP, NFAT5, NFIA, NKX2-5, NPC1, NR3C1, ORC4, PHACTR1, PHIP, PITX2, PLPP3, PPP2R3A, PRKCA, PSRC1, SCARB1, SHROOM3, SLC4A7, SMG6, SOX6, SPATS2L, STRN, SUFU, SUPT4H1, SURF6, SWI5, SYMPK, SYNPO2L, TFAP2B, TMEM106B, TMEM263, TNRC6A, TSPAN14, UBA7, UBE3C, UPK3B, USP36, WNT2B, YWHAE, ZFHX3, ZNF318, ZNF592

Column: 41467_2026_76438_MOESM3_ESM.xlsx-SD4-Unnamed_3
Genes (24): BAG3, BPTF, CAMK2G, CCDC136, CCDC92, CDKN1A, CSK, E2F6, FTO, LPA, MAP3K7, MAP3K7CL, MLIP, NFAT5, NFIA, PGAP3, PHACTR1, PRKCA, PSRC1, SRARP, STRN, TLN1, TMT1A, TTN

Column: 41467_2026_76438_MOESM3_ESM.xlsx-SD5-Unnamed_3
Genes (8): ARSG, CCDC141, CD36, CDKN1A, HSPB7, SPI1, SPNS3, TRIM48

Column: 41467_2026_76438_MOESM3_ESM.xlsx-SD6-Unnamed_3
Genes (86): ABHD17C, AGBL1, AKAP6, AMPD3, ARPP21, ATXN2, BAG3, BDNF, BMAL1, BPTF, BRWD1, CAMK2D, CAND2, CASZ1, CAV1, CCDC171, CDK6, CDKN1A, CENPA, CFDP1, CHD4, CMIP, CPEB4, CRTC1, CYTH1, DIP2B, E2F6, ENPEP, FAF1, FHL5, FLNC, FOXP1, FTO, GALNT16, GSDMB, GTF2I, HDGFL1, HIP1, HLF, HSD17B12, IGF2BP1, ILRUN, INPP5B, IREB2, KLHL3, LDLR, LPA, LPL, MAGI3, MAP3K7CL, MARK3, MAT2A, MED22, MIA3, MLIP, MSL2, MYH11, NFAT5, NFIA, NOS3, NPC1, NR3C1, PHACTR1, PHIP, PIGL, PLPP3, PRKCA, PRKD1, PRXL2A, PSRC1, SCARB1, SHROOM3, SLC39A8, SMG6, SPATS2L, SRARP, STRN, SUN1, SYNPO2L, TRAF3, UPK3B, VPS37B, ZBTB4, ZEB2, ZFHX3, ZNF318

Column: 41467_2026_76438_MOESM3_ESM.xlsx-SD11-Unnamed_3
Genes (8): AVL9, CD36, CDKN1A, GUCA1C, HSPB7, SPI1, SPNS3, TRIM48

Column: 41467_2026_76438_MOESM3_ESM.xlsx-SD12A-Unnamed_1
Genes (70): ARIH2, ATF1, ATP6V1F, ATPAF2, B3GNT8, BAG3, BPTF, BSN, CAMK2G, CAMKV, CCDC136, CDHR4, CDK12, CDKN1A, CDKN2B, CLCNKA, DAG1, DALRD3, DERL3, DNAJC18, DRC3, ERBB2, FBXL20, FKBP7, FLNC, FTO, HEATR5B, HLA-B, HSPB7, IP6K1, LPA, MAP3K7CL, MATR3, MED1, MLF1, MLIP, MON1A, MST1, NDST2, NICN1, P4HTM, PAIP2, PGAP3, PLEKHA3, PNMT, POFUT4, PRKAR2A, PROB1, QRICH1, RFX4, RHOA, RNF123, SEC24C, SLC23A1, SLC25A20, SMARCB1, SMG6, SPEN, SRARP, TCAP, TCTA, TLN1, TRAIP, TTN, UBA7, USP4, WDR6, ZBTB17, ZNF664, ZSWIM8

Column: 41467_2026_76438_MOESM3_ESM.xlsx-SD12B-Unnamed_1
Genes (6): ABHD17C, CRHR1, FTO, KANSL1, MAPT, SPPL2C

Column: 41467_2026_76438_MOESM3_ESM.xlsx-SD12C-Unnamed_1
Genes (137): ABCC10, ABHD17C, ACVR2A, AGAP5, ALPK3, ANXA7, ASXL3, ATF6B, BAG3, BDNF, BLTP3A, BMAL1, BPTF, BRINP3, BSN, C17orf58, CACNB2, CAMK2G, CAMKV, CAST, CASZ1, CAV1, CCDC136, CDHR4, CDK12, CDK6, CDKN1A, CDKN2B, CELSR2, CFDP1, CLCNKA, CMIP, COL4A1, CPEB4, CRIP3, CRTC1, CYTH1, DNAJC18, DPYSL5, DYDC1, DYDC2, EPS15, ERBB2, FAM177B, FBXL20, FERMT3, FTO, GALNT16, GALR1, GIPR, GOSR2, GPATCH11, GTF2I, GTF2IRD2, H4C7, HDGFL1, HEATR5B, HSD17B12, HSPB7, HTR3C, IGF2BP1, IL6, ILRUN, IP6K1, IRAK1BP1, IREB2, KCNH2, KCNK3, KDM3A, KPNA2, LSP1, LTN1, MAP3K7CL, MED1, MIA3, MLF1, MLIP, MRPS16, MST1, MYOZ1, NCF1, NDST2, NDUFAF7, NICN1, NMB, NPC1, ORC4, PGAP3, PHIP, PLCB3, POFUT4, PPP1R1B, PROB1, PRXL2A, PTPMT1, QRICH1, RFX4, RHOA, RIC8B, RMC1, RNF123, SBF2, SEC11A, SEC24C, SEMA3F, SLC23A1, SLC35F6, SLC4A7, SMG6, SNRPC, SPATS2L, SRARP, SRR, SYNPO2L, TFAP2B, TGFBR1, TMEM106B, TMEM170A, TMEM263, TNRC6A, TRAIP, TSPAN14, TTC39A, UBA7, USP36, USP54, WDR73, WNT2B, WNT3, WWP2, ZBTB17, ZEB2, ZFHX3, ZNF318, ZNF592, ZNF764, ZSWIM8

Column: 41467_2026_76438_MOESM3_ESM.xlsx-SD15A-Supplementary_Data_15A_DEPICT_gene-set_analysis_of_genome-wide_significant_HFrEF_loci_among_participants_of_European_ancestry
Genes (105): ACTB, ACTG2, ACTN4, AKT1, ALB, AMOTL1, ANK1, AR, ATN1, ATXN1, BAG1, BRWD1, BRWD3, CAPN1, CDK9, CHD1, CLK3, CREBBP, CSNK2A1, DAXX, DSTN, E2F4, E2F5, EIF1AY, EPB41, EPHA7, ESR1, ETS1, FASN, GAPDH, GC, GRAP, GSK3B, HIPK2, HNRNPA2B1, HSP90AA1, HSPA1A, HSPA1B, HSPA8, HSPB8, HSPH1, HTT, KAT2A, KLF1, KSR1, LASP1, LIMK2, LIN52, MAP2K2, MDM2, MTA1, MVP, MYBL2, MYC, MYH10, MYH9, MYO1C, MYOC, NCOA3, NEK6, NR3C1, NUCLEOLIN, PAK4, PBXIP1, PIN1, PIP4K2C, PML, PPP1CA, PPP1CB, PPP1R12A, PRKAA1, PRKAA2, PRPF40A, PTEN, RAB11FIP1, RABEP1, RPL7, RUNX1, RXRA, SEC23A, SKI, SMAD1, SMAD2, SMAD3, SMAD4, SMARCD1, SMURF2, SPDYA, STAU1, SUMO1, TFDP1, TFDP2, TIAL1, TP53, TRIM28, TSC1, TSC2, TTN, UBE3A, VCL, VDR, WDR11, XRCC5, YBX1, ZNF512B

Column: 41467_2026_76438_MOESM3_ESM.xlsx-SD18A-Unnamed_2
Genes (28): ACTN2, ATF1, BAG3, BPTF, BSN, CAMK2G, CAND2, CSK, E2F6, FTO, HEATR5B, LPA, MAP3K7, MAP3K7CL, MAPK8, MLF1, MLIP, NFIA, NOS1AP, OR5M11, PGR, PHACTR1, PHIP, PRKCA, SMARCB1, SPI1, TLN1, TRIM48

Column: 41467_2026_76438_MOESM3_ESM.xlsx-SD18C-Unnamed_2
Genes (87): ABHD17C, ACTN2, ADORA2B, AGBL2, AKAP6, AMPD3, AOPEP, ASXL3, ATXN2, AVL9, BACE2, BAG3, BPTF, BRINP3, CACNA1D, CAMK2D, CAND2, CAST, CASZ1, CAV1, CCDC136, CDK6, CHD4, COL4A2, CPEB4, CRIM1, CRTC1, CWC27, DLG5, DNAJC1, DNAJC18, E2F6, EVI5, FAF1, FOLH1, FTO, GALNT16, GTF2I, HDGFL1, HIP1R, HSD17B12, IGF2BP1, IL6, ILRUN, IREB2, KCNH2, KLHL3, LDLR, LIPA, LPA, LPL, LRFN2, MAGI3, MAML3, MAP3K7CL, MECOM, MIA3, MLIP, NFIA, NKX2-5, NPC1, NR3C1, ORC4, PHACTR1, PITX2, PLPP3, PPP2R3A, PRKCA, PSRC1, SCARB1, SHROOM3, SLC4A7, SOX6, STRN, SUFU, SYMPK, TFAP2B, TMEM106B, TNRC6A, TSPAN14, UBE3C, UPK3B, USP36, YWHAE, ZFHX3, ZNF318, ZNF592

Column: 41467_2026_76438_MOESM3_ESM.xlsx-SD19A-Unnamed_1; 41467_2026_76438_MOESM3_ESM.xlsx-SD19A-Unnamed_2
Genes (44): AMT, ATF1, BPTF, C3orf62, CA9, CCDC136, CCDC92, CDKN2B, CELSR2, CLCNKA, CLCNKB, CYP1A1, DALRD3, DNAH10, ERBB2, GPX1, HSPB7, IHO1, INKA1, IP6K1, KLHDC8B, LMF1, LTN1, MAP3K7, MLIP, MMP11, MTSS1, MYOZ1, NICN1, NPR2, PGAP3, PHACTR1, PNMT, POFUT4, PPP1R1B, PROM1, PSMG1, PSRC1, RHOA, SQLE, SYNPO2L, TAPT1, TMT1A, USP4

Column: 41467_2026_76438_MOESM3_ESM.xlsx-SD19C-Unnamed_1
Genes (85): ABHD17C, ABO, ACVR2A, AGAP5, ATF1, BCAR1, BDNF, BPTF, CAMK2D, CBFB, CCDC136, CDKN2B, CELSR2, CERCAM, CFAP70, CFDP1, CHMP3, CLCNKA, CRTC1, CTNNAL1, CYTH1, DAG1, DMRTA1, DNAJC9, ECD, ERBB2, FTO, FUBP1, GGCX, GSTM1, GTF2I, GTF2IRD2, GTF2IRD2B, HLF, HMGN3, HSD17B12, HSPB7, ILRUN, IRAK1BP1, KCNK3, LTN1, MARCHF2, MIA3, MICB, MLIP, MRPL35, MRPS16, MTSS1, MYOZ1, NDST2, NPC1, NPIPB12, NPR2, NUDT13, ORMDL3, PAFAH1B1, PCCB, PGAP3, PHACTR1, PLAU, PNMT, POFUT4, POM121C, PPP1R1B, PRKAR2B, PSMG1, PSRC1, RAB23, RCC1L, RMC1, ROCK2, SBF2, SEC24C, SLC35D4, SLC5A11, SPATS2L, SPDYE12, SPDYE5, STRN, SYNPO2L, TMEM263, TMT1A, TNFSF12, TTC17, VPS11

Column: 41467_2026_76438_MOESM3_ESM.xlsx-SD20-Unnamed_5
Genes (357): ABCA8, ABCB8, ABCC5, ABR, ACADVL, ACP2, ACTN1, ACTN2, ADK, AHCYL2, AKAP6, AKTIP, AMT, AMZ2, ANAPC4, ANKRD10, ANXA7, AOPEP, AP3M1, ARHGAP42, ARMH3, ARSG, ASCC3, ASXL3, ATF1, ATF6, ATF7IP, ATN1, ATRAID, ATXN2, BACH1, BACH2, BDNF, BPTF, BRD8, BRINP3, BSN, BTG3, C12orf57, C17orf58, C6orf89, CABIN1, CACNA1D, CACNB1, CALU, CAMK2D, CAMK2G, CAND2, CAPZA2, CASC3, CASZ1, CCBE1, CCDC107, CCDC136, CCDC174, CCDC71, CDIN1, CDK12, CEBPZ, CELF1, CELSR2, CEP112, CHCHD4, CHD3, CHD4, CHD9, CLCC1, CLIP1, CLUH, CMIP, COL4A2, COX5A, CPEB4, CPNE5, CREB3, CRIM1, CSGALNACT1, CSTPP1, CTIF, CTNNA1, CUEDC1, CUL7, CUX2, CXADR, CXCL12, DAB1, DAG1, DCAF5, DDI2, DDX55, DLG4, DLG5, DNAJB6, DNAJC1, DOCK6, DVL2, DYM, E2F6, EDARADD, EDC3, EIF2B1, EIF4A1, EIF4G1, ELAPOR1, ERBB2, ERGIC1, EXT2, FAF1, FAM13B, FAM20A, FAM219B, FBXL20, FBXO42, FEZ2, FLNC, FNBP4, FTO, FUBP1, FXR2, GBA2, GBF1, GCLC, GFM1, GLIPR2, GNAI1, GNAI3, GRK5, GTF2IRD1, GTF2IRD2B, GTF3C5, HEATR1, HEATR5B, HIBADH, HIC1, HMG20A, HMGN3, HOXA3, HOXB3, HOXB6, HYCC1, IGF2R, ILF3, ILRUN, INTS10, IQSEC1, IRAK1BP1, IREB2, KCNH2, KCNMA1, KCTD20, KDM3A, KIF1B, KLHDC8B, KLHL3, KLHL7, KPNA2, LAMB2, LARP4, LCA5, LDB1, LETMD1, LGALS8, LPIN1, LRP12, LRP4, LRRC1, LRRTM4, LTN1, MAGI3, MAML3, MAP3K7, MAPK8, MAPRE3, MATR3, MBD5, MCMBP, MED1, MED22, MET, METTL16, MKS1, MLIP, MLLT10, MNT, MOV10, MPHOSPH9, MSL1, MSS51, MTAP, MTCH2, MTF2, MTR, MTSS1, NCOR1, NCOR2, NDST2, NDUFAF7, NDUFB9, NECAP2, NEK10, NEXN, NFAT5, NFIA, NLGN2, NOL4, NOS1AP, NPEPPS, NPR2, NRG2, NSG2, NSMCE2, NUP160, ODF2, OSBPL6, PACSIN3, PAFAH1B1, PAIP2, PATJ, PCCB, PDE1C, PEX14, PHACTR1, PHIP, PITPNC1, PITPNM2, PLEKHA3, PLEKHM2, POLR2A, POU6F1, PPP2R3A, PPP3CB, PREB, PRKAR1A, PRKCA, PRKD3, PRKRA, PRPF8, PSMC3, PTCD3, PTK7, PTPRN2, QARS1, QRICH1, RAF1, RALGDS, RARB, RBBP6, RBFOX3, RBL2, RBM28, RBM5, RBM6, RBPJ, RGP1, RHOA, RIC8B, RILPL1, RIOK3, RMND5A, RNF123, ROCK2, RPA1, RPGRIP1L, RSBN1, RSRC1, RUSC2, RYR2, SBF2, SBNO1, SCARB2, SEC11A, SEC23IP, SEC24C, SELENOK, SEMA3C, SENP3, SEPTIN11, SESTD1, SFMBT1, SGSM2, SHROOM3, SIL1, SLC16A6, SLC25A25, SLC2A4, SLC39A13, SLC4A7, SLC6A6, SMG6, SMO, SMYD4, SNTB2, SORT1, SPATS2L, SPECC1L, SPEN, SRR, SRSF3, SRSF5, ST6GALNAC4, ST7, ST7L, STAG1, STK38, STRN, STXBP4, SUFU, SURF1, SYT6, SZRD1, TATDN1, TBC1D19, TBC1D2B, TBC1D7, TBC1D7-LOC100130357, TESK1, THRA, THSD7A, TIAL1, TLN1, TM2D1, TMED1, TMEM161A, TMEM43, TMEM65, TMEM8B, TNPO3, TNRC6A, TSC1, TSEN2, TTC17, TTN, UBE2D2, UBE3C, UBL7, UNC13B, USP16, USP19, USP4, USP54, VCL, VEZF1, WBP1L, WDR47, WDR59, WDR73, WDR81, WIPI1, XPC, ZBTB4, ZFHX3, ZFPM2, ZNF384, ZNF664, ZNRF1, ZSWIM8, ZZZ3

Column: 41467_2026_76438_MOESM3_ESM.xlsx-SD21A-Unnamed_2; 41467_2026_76438_MOESM3_ESM.xlsx-SD22A-Unnamed_3
Genes (37): ACTN2, ATF1, BAG3, BPTF, BSN, CAMK2G, CAND2, CCDC136, CD36, CDKN1A, CELSR2, CLCNKA, CSK, DNAJC18, E2F6, FTO, HEATR5B, LPA, MAP3K7, MAP3K7CL, MAPK8, MLF1, MLIP, NFIA, NOS1AP, OR5M11, PGAP3, PGR, PHACTR1, PHIP, PRKCA, SMARCB1, SMG6, SPI1, TLN1, TRIM48, TTN

Column: 41467_2026_76438_MOESM3_ESM.xlsx-SD23-Unnamed_3
Genes (28): ATF1, BAG3, BPTF, BSN, CAMK2G, CCDC136, CDKN1A, CELSR2, CLCNKA, CSK, DNAJC18, E2F6, FTO, HEATR5B, LPA, MAP3K7CL, MAPK8, MLIP, NFIA, NOS1AP, PGAP3, PHACTR1, PHIP, SMARCB1, SMG6, SPI1, TLN1, TTN

Column: 41467_2026_76438_MOESM3_ESM.xlsx-SD24A-Unnamed_1
Genes (23): ABHD17C, ATF1, BDNF, BPTF, CAMK2D, CCDC136, CELSR2, CLCNKA, CRTC1, FTO, GTF2I, HLF, HSD17B12, MAP3K7, MIA3, MLIP, NPC1, PGAP3, PHACTR1, PSRC1, SPATS2L, STRN, SYNPO2L

Column: 41467_2026_76438_MOESM5_ESM.pdf-47-Gene
Genes (12): ATF1, BPTF, CCDC136, CELSR2, CLCNKA, FTO, GTF2I, MAP3K7, MIA3, MLIP, PGAP3, PHACTR1

Column: 41467_2026_76438_MOESM5_ESM.pdf-48-Unnamed_0
Genes (15): ABHD17C, BDNF, BPTF, CAMK2D, CCDC136, CRTC1, FTO, HLF, HSD17B12, NPC1, PHACTR1, PSRC1, SPATS2L, STRN, SYNPO2L

Column: 41467_2026_76438_MOESM5_ESM.pdf-51-Unnamed_1
Genes (11): ACTN2, BSN, CAND2, CELSR2, CLCNKA, E2F6, HEATR5B, MLF1, NFIA, NOS1AP, TTN

Column: 41467_2026_76438_MOESM5_ESM.pdf-52--
Genes (23): ATF1, BAG3, CAMK2G, CCDC136, CCDC92, CD36, CDKN1A, CSK, DNAJC18, FTO, LPA, MAP3K7, MAPK8, MLIP, OR5M11, PGR, PHACTR1, PHIP, SMG6, SPI1, TLN1, TNFSF13, TRIM48

Column: 41467_2026_76438_MOESM5_ESM.pdf-55-Unnamed_1
Genes (12): BRINP3, CASZ1, CLCNKA, EVI5, FAF1, GIPC2, MAGI3, MIA3, NFIA, PLPP3, PSRC1, WNT2B

Column: 41467_2026_76438_MOESM5_ESM.pdf-56-ACTN2
Genes (16): ANAPC4, CACNA1D, CAND2, CENPA, CHMP3, CRIM1, E2F6, ECE2, MECOM, ORC4, PPP2R3A, SHROOM3, SLC4A7, SPATS2L, STRN, UBA7

Column: 41467_2026_76438_MOESM5_ESM.pdf-57-Unnamed_2
Genes (27): AVL9, CAMK2D, CAST, CDK6, CDKN1A, CPEB4, CWC27, DNAJC18, GTF2I, HDGFL1, HOXA13, IL6, ILRUN, KLHL3, LPA, LRFN2, MAML3, MLIP, NKX2-5, NR3C1, PHACTR1, PHIP, PITX2, TFAP2B, TMEM106B, UPK3B, ZNF318

Column: 41467_2026_76438_MOESM5_ESM.pdf-58-CAV1
Genes (23): AGBL2, AMPD3, AOPEP, BAG3, BDNF, CCDC136, CHD4, DLG5, DNAJC1, FOLH1, HSD17B12, KCNH2, LIPA, LPL, LSP1, SOX6, SUFU, SURF6, SWI5, SYNPO2L, TMEM263, TSPAN14, UBE3C

Column: 41467_2026_76438_MOESM5_ESM.pdf-59-ATXN2
Genes (22): ABHD17C, ADORA2B, AKAP6, CMIP, COL4A2, ERBB2, FTO, FXR2, GALNT16, HIP1R, HLF, HMG20A, IGF2BP1, IREB2, MAPK7, NFAT5, SCARB1, SMG6, TNRC6A, YWHAE, ZFHX3, ZNF592

Column: 41467_2026_76438_MOESM5_ESM.pdf-60-SUPT4H1
Genes (11): ASXL3, BACE2, BPTF, CRTC1, DERL3, LDLR, MAP3K7CL, NPC1, PRKCA, SYMPK, USP36

Column: 41467_2026_76438_MOESM5_ESM.pdf-123-Unnamed_3
Genes (58): ACTN2, ANAPC4, AVL9, BRINP3, CAMK2D, CAND2, CAST, CASZ1, CAV1, CCDC136, CDK6, CDKN1A, CENPA, CHMP3, CLCNKA, CPEB4, CRIM1, CWC27, DNAJC18, E2F6, ECE2, EVI5, FAF1, GIPC2, GTF2I, HDGFL1, HOXA13, IL6, ILRUN, KCNH2, KLHL3, LPA, LPL, LRFN2, MAGI3, MAML3, MECOM, MIA3, MLIP, NFIA, NKX2-5, NR3C1, OPALIN, ORC4, PHIP, PITX2, PLPP3, PPP2R3A, PSRC1, SLC4A7, SPATS2L, STRN, TFAP2B, UBA7, UBE3C, UPK3B, WNT2B, ZNF318

Column: 41467_2026_76438_MOESM5_ESM.pdf-124-RP11-_127H5_1
Genes (49): AGBL2, AKAP6, AMPD3, AOPEP, ASXL3, ATXN2, BACE2, BAG3, BDNF, BPTF, CHD4, CMIP, COL4A2, CRTC1, DERL3, DLG5, DNAJC1, FOLH1, FTO, FXR2, GALNT16, HIP1R, HLF, HMG20A, IGF2BP1, IREB2, LDLR, LIPA, LSP1, MAPK7, NFAT5, NPC1, PRKCA, SCARB1, SMG6, SOX6, SUFU, SUPT4H1, SURF6, SWI5, SYMPK, SYNPO2L, TMEM263, TNRC6A, TSPAN14, USP36, YWHAE, ZFHX3, ZNF592

Column: 41467_2026_76438_MOESM5_ESM.pdf-183-Unnamed_3
Genes (30): ATF1, BAG3, BPTF, BSN, CAMK2G, CCDC136, CCDC92, CDKN1A, CELSR2, CLCNKA, CSK, DNAJC18, E2F6, FTO, HEATR5B, LPA, MAP3K7CL, MAPK8, MLIP, NFIA, NOS1AP, PGAP3, PHACTR1, PHIP, SMARCB1, SMG6, SPI1, TLN1, TNFSF13, TTN

Column: 41467_2026_76438_MOESM5_ESM.pdf-192-Unnamed_5
Genes (30): ADK, ARHGAP42, BACH2, BPTF, CABIN1, CAMK2G, CHD3, CRIM1, CTIF, CTNNA1, DAG1, DYM, FTO, MCMBP, NCOR2, NFIA, NSMCE2, PHACTR1, PHIP, RAF1, RBM6, ROCK2, SEMA3C, SESTD1, SMG6, SORT1, SPECC1L, USP19, VCL, ZSWIM8

Column: 41467_2026_76438_MOESM5_ESM.pdf-193-IQSEC1
Genes (68): ABCA8, AKAP6, AKTIP, AMZ2, AOPEP, ARSG, BPTF, BTG3, C17orf58, CACNA1D, CASZ1, CCDC136, CHD9, CXADR, DVL2, E2F6, FAF1, FAM20A, FTO, GRK5, HYCC1, KPNA2, LRRC1, MAML3, MAPK8, MBD5, MLLT10, NCOR2, NEK10, NEXN, NFIA, NOL4, NSMCE2, PATJ, PDE1C, PHACTR1, PHIP, PITPNC1, PRKAR1A, PTPRN2, RAF1, RARB, RBFOX3, RBL2, RBM28, RBM5, RBM6, RPA1, RPGRIP1L, RYR2, SLC16A6, SLC39A13, SMG6, SMO, SMYD4, SPATS2L, ST7, STAG1, STK38, TBC1D19, TMEM43, TMEM8B, TNPO3, TNRC6A, UBE2D2, WIPI1, ZBTB4, ZFHX3

Column: 41467_2026_76438_MOESM5_ESM.pdf-194-KIF1B
Genes (16): ABCC5, ACTN2, ANKRD10, BRINP3, CPEB4, DNAJC1, FTO, GBF1, HOXB3, ILF3, LRRTM4, NCOR1, ROCK2, TTC17, UBE3C, VCL
